Paper: PMC8021260
Source: Rummagene, which extracts columns of genes from supplementary tables. Genes are given as human symbols even where the study used another organism, and not in the table's order.

Column: jir-14-1257.nxml--Unnamed_0
Caption: KDO and zymosan treatments stimulated an inflammatory transcription factor profile dominated by NFκB binding (**Table 2**)  Transcription Factor Enrichment Following PAMP StimulationIRF1IRF2IRF3IRF4IRF5IRF7IRF8IRF9STAT1STAT1:STAT2STAT3NFKB1NFKB2RELARELB
Genes (14): IRF2, NFKB1, IRF7, STAT3, IRF4, IRF3, IRF9, RELB, IRF8, NFKB2, IRF1, IRF5, STAT1, RELA
